Paper: PMC12750211
Source: Rummagene, which extracts columns of genes from supplementary tables. Genes are given as human symbols even where the study used another organism, and not in the table's order.

Column: ao5c09485.nxml-1-genes
Genes (9): PRMT5, DNMT1, HDAC2, TET2, HDAC4, HDAC6, PRMT1, AGO1, TET1

Column: ao5c09485.nxml-2-Unnamed_0
Genes (20): CDH4, RUNX2, SETD2, TCF21, MYC, STAT3, NANOG, PTEN, E2F1, SMARCA4, SOX9, DNMT1, KLF2, FOXF2, FOXP3, FOXC2, GATA3, DNMT3A, FOXO1, FOXP1
